Paper: PMC7041686
Source: Rummagene, which extracts columns of genes from supplementary tables. Genes are given as human symbols even where the study used another organism, and not in the table's order.

Column: JCB_201904048_DataS1.xlsx-UPR_Gene_Signature-IRE1b_negatively_regulates_IRE1a_signaling_in_response_to_endoplasmic_reticulum_stress
Caption: caused the expected induction of a conventional UPR transcriptional program (Fig. 1 E and **Data S1**)  shows differential expression of UPR, XBP1, and RIDD genes in HEK293doxIRE1β cells  Click here for additional data file
Genes (35): DNAJC3 ASNS GOSR2 HYOU1 HERPUD1 NFYA DDIT3 HDGF EIF2AK3 SRPRA TSPYL2 PPP2R5B SYVN1 SHC1 PREB DDX11 CALR SRPRB ATF4 DNAJB9 PDIA6 DCP2 ZBTB17 HSPA5 EXTL3 XBP1 MYDGF PDIA5 HSP90B1 TPP1 EDEM1 DNAJB11 ATF3 WIPI1 ERN1

Column: JCB_201904048_DataS1.xlsx-XBP1_Gene_Signature-IRE1b_negatively_regulates_IRE1a_signaling_in_response_to_endoplasmic_reticulum_stress
Genes (19): GPR3 RAB24 MRPS18B RBM39 PDIA4 SIK2 ARMCX3 SRP68 GOSR2 MANF FOXRED1 SRPRA SP1 RHEBL1 NR4A3 DHDDS OSBP SEC24D SEC61A1

Column: JCB_201904048_DataS1.xlsx-RIDD_Targets-IRE1b_negatively_regulates_IRE1a_signaling_in_response_to_endoplasmic_reticulum_stress
Genes (8): SCARA3 COL5A1 BLOC1S1 MRC2 GALNT10 HGSNAT LAMB1 COL6A1
